Paper: PMC9426921
Source: Rummagene, which extracts columns of genes from supplementary tables. Genes are given as human symbols even where the study used another organism, and not in the table's order.

Column: pcbi.1010378.s009.xlsx-S6_Table-S6_Table_The_rank_of_GATA_family_members_in_heart_and_erythrocyte_progenitor_cells
Caption: that share similar motifs are ranked within the top ten in erythrocyte progenitor cells (**S6 Table**)  The rank of GATA family members in heart and erythrocyte progenitor cells.The ranks of GATA family members in heart and erythrocyte progenitor cells from the human ENCODE dataset are shown.(XLSX)  Click here for additional data file
Genes (6): GATA1, GATA2, GATA3, GATA4, GATA5, GATA6

Column: pcbi.1010378.s004.xlsx-S1_Table-Unnamed_1
Caption: the input accessible regions or enrichment against previously characterized ChIP-seq measurements (Table 1 and **S1 Table**)  WhichTF identifies cell-type-specific functionally important TFs in diverse cell types.This is an extended version of Table 1 with the additional methods included in the comparison. The top 5 identified TFs for B-, T-, heart, and brain cells are shown for eight methods: MEME-ChIP, regulatory genomics toolbox (RGT) motif enrichment tool, HOMER (enrichment for known motifs), HOMER (de novo motif discovery followed by similarity search to known motifs), LOLA, cisTarget, PRISM conserved binding site enrichment, and WhichTF. Here, -log10(P) denotes the statistical significance (negative log 10 p-value) of the TFBS enrichment; -log10(CP) denotes the statistical significance (conditional p-value, conditioned on the TFs ranked above, Methods); and PMID represents the PubMed ID.(XLSX)  Click here for additional data file
Genes (12): CTCF, HIC1, NEUROD1, NEUROD2, NFIA, NFIX, PKNOX1, TF, TWIST1, ZIC1, ZIC2, ZIC4

Column: pcbi.1010378.s004.xlsx-S1_Table-Unnamed_3
Genes (9): CTCF, CTCFL, ETV4, KLF15, KLF4, KLF5, SP9, ZNF148, ZNF263

Column: pcbi.1010378.s004.xlsx-S1_Table-Unnamed_4
Genes (14): ATOH1, CTCF, CTCFL, ELF4, ETS1, ETV4, FLI1, LHX2, MEF2D, NF1, NR2E1, SPI1, SPIB, TF

Column: pcbi.1010378.s004.xlsx-S1_Table-Unnamed_6
Genes (18): ATOH1, CTCF, CTCFL, DLX2, EBF1, ETV1, FLI1, JUN, MEF2D, MYBL1, NF1, NR2E1, RUNX1, SP2, SPIB, TF, TGIF1, VEZF1

Column: pcbi.1010378.s004.xlsx-S1_Table-Unnamed_8
Genes (14): BRD4, CTCF, ELF1, KDM4A, MAZ, MED1, PHF8, POLR2A, RAD21, SIN3A, TAF1, TF, YY1, ZNF143

Column: pcbi.1010378.s004.xlsx-S1_Table-Unnamed_10
Genes (15): E2F1, E2F2, EGR1, ESRRA, IRF1, MXI1, NRF1, POLR2A, RBBP5, SP1, SREBF1, SREBF2, TF, ZBTB14, ZSCAN10

Column: pcbi.1010378.s004.xlsx-S1_Table-Unnamed_12
Genes (10): CNOT3, CTCF, E2F2, E2F3, KLF14, NFYA, NFYB, SP4, TF, ZBTB14

Column: pcbi.1010378.s004.xlsx-S1_Table-Unnamed_14
Genes (18): FOS, GATA4, GATA5, GATA6, GLI1, GLI2, ISL1, NFKB1, OTX1, REL, RELA, RELB, RUNX3, SOX2, SPIB, SPIC, TEAD4, TF

Column: pcbi.1010378.s008.xlsx-S5_Table_a-Unnamed_1
Caption: abnormal mesoderm morphology (MP:0014141), abnormal somite development (MP:0001688), and abnormal primitive streak morphology (MP:0002231) (**S5a Table**)  The top contributing ontology terms for the top five identified TF in mesoderm differential analysis.(a) Anterior primitive streak (APS) vs. Embryonic stem cells (hESCs). (b) Mid primitive streak (MPS) vs. Embryonic stem cells (hESCs).(XLSX)  Click here for additional data file
Genes (6): CRX, LEF1, RUNX3, TBX3, TCF7L2, TF

Column: pcbi.1010378.s008.xlsx-S5_Table_b-Unnamed_1
Genes (6): GATA4, TBR1, TBX15, TBX2, TCF7L2, TF

Column: pcbi.1010378.s007.xlsx-S4_Table_a-Unnamed_2
Caption: that the identified top TFs were stable across a broad range of these parameters (**S4a–S4c Table**)  WhichTF robustness analysis.(a) WhichTF ranking is robust to input region sub-sampling. The top 5 identified TFs are shown for human B-cells, T-cells, heart cells, and brain cells (sample name and the corresponding ENCODE accession ID are shown in the “Sample” column) across the different number of regions in the input files (70%, 80%, 90%, and 100%). The 100% corresponds to the original input file. For the other ones, we subsampled the elements in the BED file based on the SCORE column before applying WhichTF. (b) WhichTF ranking is robust to the lengths of the input region. The top 5 identified TFs are shown for human B-cells, T-cells, heart cells, and brain cells (sample name and the corresponding ENCODE accession ID are shown in the “Sample” column) across different maximum lengths of the regions in the input files (200 bp, 500 bp, 1000 bp, 2000 bp, and original). The ‘original’ correspond to the original input file and for the other ones, we trimmed, if needed, each element in the BED while preserving its midpoint before applying WhichTF. (c) WhichTF ranking is robust to the number of top enriched terms it uses. The top 5 identified TFs are shown for B-cells, T-cells, heart cells, and brain cells (sample name and the corresponding ENCODE accession ID are shown in the “Sample” column) across different numbers of top enriched ontology terms (50, 75, 90, 100 [default], 110, 125, and 150). The ‘100 [default]’ corresponds to the default parameter configuration of WhichTF (see Methods).(XLSX)  Click here for additional data file
Genes (17): CRX, GATA2, GATA4, GATA5, GATA6, GLI1, NFKB1, NOTO, OTX1, REL, RELA, RELB, RUNX3, SOX2, SPIB, TEAD4, ZNF410

Column: pcbi.1010378.s007.xlsx-S4_Table_a-Unnamed_3
Genes (17): GATA2, GATA4, GATA5, GATA6, GLI1, ISL1, NFKB1, NOTO, OTX1, REL, RELA, RELB, RUNX3, SOX2, SPIB, SPIC, TEAD4

Column: pcbi.1010378.s007.xlsx-S4_Table_a-Unnamed_4
Genes (16): FOS, GATA4, GATA5, GATA6, GLI1, GLI2, ISL1, NFKB1, OTX1, REL, RELA, RELB, RUNX3, SOX2, SPIB, SPIC

Column: pcbi.1010378.s007.xlsx-S4_Table_a-Unnamed_5; pcbi.1010378.s007.xlsx-S4_Table_b-Unnamed_6; pcbi.1010378.s007.xlsx-S4_Table_c-Unnamed_2; pcbi.1010378.s007.xlsx-S4_Table_c-Unnamed_3; pcbi.1010378.s007.xlsx-S4_Table_c-Unnamed_4; and 4 more
Genes (17): FOS, GATA4, GATA5, GATA6, GLI1, GLI2, ISL1, NFKB1, OTX1, REL, RELA, RELB, RUNX3, SOX2, SPIB, SPIC, TEAD4

Column: pcbi.1010378.s007.xlsx-S4_Table_b-Unnamed_2
Genes (16): GATA4, GATA5, GATA6, ISX, JUN, NEUROD1, NFKB1, OTX1, REL, RELA, RELB, RUNX3, SOX2, SPIB, SPIC, ZNF75A

Column: pcbi.1010378.s007.xlsx-S4_Table_b-Unnamed_3
Genes (17): FOS, FOSL1, GATA4, GATA5, GATA6, GLI1, ISL1, NEUROD1, NFKB1, OTX1, RELA, RELB, RUNX1, RUNX3, SOX2, SPIB, SPIC

Column: pcbi.1010378.s007.xlsx-S4_Table_b-Unnamed_4
Genes (17): FOS, FOSL1, GATA4, GATA5, GATA6, GLI1, NEUROD1, NFKB1, NOTO, OTX1, REL, RELA, RELB, RUNX3, SOX2, SPIB, SPIC

Column: pcbi.1010378.s007.xlsx-S4_Table_b-Unnamed_5
Genes (17): FOS, GATA4, GATA5, GATA6, GLI1, ISL1, NEUROD1, NFKB1, OTX1, REL, RELA, RELB, RUNX3, SOX2, SPIB, SPIC, TEAD4

Column: pcbi.1010378.s013.xlsx-S1_Data-S1_Data_The_list_of_TFs_and_motifs_included_in_the_PRISM_library
Caption: PWMs from 567 TFs, including the members of all major TF families (S1 Fig, **S1 Data**)  The list of TFs and motifs included in the PRISM library.The TF names, number of motifs, the list of motif names, and Ensembl gene IDs are shown.(XLSX)  Click here for additional data file
Genes (551): AHCTF1, ALX1, ALX3, ALX4, ARHGEF12, ARID3A, ARID5A, ARNT, ARX, ASCL1, ATF1, ATF3, ATF5, ATF6, BACH1, BACH2, BARHL1, BARHL2, BARX1, BARX2, BATF, BBX, BCL3, BCL6, BCL6B, BHLHE40, BSX, CARF, CBFB, CDX1, CDX2, CEBPA, CEBPB, CENPB, CLOCK, CNOT3, CPEB1, CREB1, CREM, CRX, CTCF, CUX1, CUX2, DBX2, DDIT3, DEAF1, DLX1, DLX2, DLX3, DLX4, DLX5, DLX6, DMBX1, DMRT1, DMRT2, DMRT3, DMRTA1, DMRTA2, DMRTC2, DMTF1, DNAJC21, E2F1, E2F2, E2F3, E2F5, EGR1, EGR2, EGR3, EGR4, EHF, ELF1, ELF2, ELF3, ELF4, ELF5, ELK1, ELK3, ELK4, EMX1, EMX2, EN1, EN2, EOMES, EPAS1, ERF, ERG, ESR1, ESR2, ESRRA, ESRRB, ESRRG, ESX1, ETS1, ETS2, ETV1, ETV2, ETV3, ETV4, ETV5, ETV6, EVX1, EVX2, FEV, FEZF2, FLI1, FOS, FOSB, FOSL1, FOSL2, FOXA1, FOXB1, FOXC2, FOXD1, FOXD2, FOXD3, FOXF1, FOXF2, FOXG1, FOXI1, FOXJ1, FOXJ2, FOXJ3, FOXK1, FOXL1, FOXO1, FOXO3, FOXO4, FOXO6, FOXP1, FOXP2, FOXP3, FOXQ1, GABPA, GATA1, GATA2, GATA3, GATA4, GATA5, GATA6, GBX1, GBX2, GCM1, GCM2, GFI1, GLI1, GLI2, GLIS2, GLIS3, GMEB2, GRHL3, GSC, GSX2, GTF3C1, GZF1, HBP1, HDX, HELT, HESX1, HHEX, HIC1, HIC2, HINFP, HMBOX1, HMX1, HMX2, HMX3, HNF1A, HNF1B, HNF4A, HOMEZ, HOXA1, HOXA10, HOXA11, HOXA13, HOXA2, HOXA3, HOXA4, HOXA5, HOXA6, HOXA7, HOXA9, HOXB13, HOXB3, HOXB4, HOXB5, HOXB6, HOXB7, HOXB8, HOXB9, HOXC10, HOXC11, HOXC12, HOXC13, HOXC4, HOXC5, HOXC6, HOXC8, HOXC9, HOXD1, HOXD10, HOXD11, HOXD12, HOXD13, HOXD3, HOXD8, HSF1, HSF2, IKZF1, IKZF2, IKZF3, INSM1, IRF1, IRF2, IRF3, IRF4, IRF5, IRF6, IRF7, IRF9, IRX2, IRX3, IRX4, IRX5, IRX6, ISL1, ISL2, ISX, JDP2, JUN, JUNB, JUND, KLF1, KLF10, KLF12, KLF13, KLF14, KLF15, KLF16, KLF4, KLF6, KLF7, KLF8, KLF9, LBX2, LEF1, LHX1, LHX2, LHX3, LHX4, LHX5, LHX6, LHX8, LHX9, LMX1A, LMX1B, MAF, MAFB, MAFK, MAZ, MECOM, MEIS1, MEIS2, MEIS3, MEOX1, MEOX2, MGA, MITF, MNX1, MSX1, MSX2, MTERF1, MTF1, MYB, MYBL1, MYBL2, MYC, MYCN, MYF5, MYOD1, MYPOP, MZF1, NANOG, NEUROD1, NEUROG1, NFATC1, NFATC2, NFATC3, NFATC4, NFE2L1, NFE2L2, NFIA, NFIX, NFKB1, NFYA, NFYB, NFYC, NHLH1, NHLH2, NKX1-1, NKX1-2, NKX2-1, NKX2-2, NKX2-3, NKX2-4, NKX2-5, NKX2-6, NKX3-1, NKX3-2, NKX6-1, NKX6-2, NKX6-3, NOBOX, NOTO, NR0B1, NR1D1, NR1H2, NR1H3, NR1H4, NR1I2, NR2C1, NR2C2, NR2E1, NR2E3, NR2F1, NR2F2, NR2F6, NR4A1, NR4A2, NR5A1, NR5A2, NR6A1, NRL, ONECUT1, ONECUT2, ONECUT3, OSR1, OSR2, OTP, OTX1, OTX2, PATZ1, PAX1, PAX4, PAX6, PAX7, PAX9, PBX1, PBX3, PDX1, PGR, PHOX2A, PHOX2B, PITX1, PITX2, PITX3, PKNOX1, PKNOX2, PLAG1, POU1F1, POU2F1, POU2F2, POU2F3, POU3F1, POU3F2, POU3F3, POU3F4, POU4F2, POU4F3, POU6F1, POU6F2, PPARA, PPARG, PPARGC1A, PRDM11, PRDM16, PRDM4, PRDM5, PROP1, PRRX1, PRRX2, RARA, RARB, RARG, RAX, RBPJ, REL, RELA, RELB, REST, RFX3, RFX4, RFX7, RORA, RORB, RORC, RREB1, RUNX1, RUNX2, RUNX3, RXRA, SATB1, SCRT1, SCRT2, SDCCAG8, SHOX, SHOX2, SIX1, SIX2, SIX3, SIX4, SIX6, SMAD1, SMAD3, SMAD4, SNAI1, SNAI2, SNAI3, SOX1, SOX10, SOX11, SOX12, SOX13, SOX14, SOX15, SOX17, SOX18, SOX2, SOX21, SOX30, SOX4, SOX5, SOX6, SOX7, SOX8, SOX9, SP1, SP100, SP140, SP2, SP4, SP8, SPDEF, SPI1, SPIB, SPIC, SPZ1, SREBF1, SRY, STAT1, STAT2, STAT3, STAT5A, STAT5B, TBP, TBR1, TBX1, TBX15, TBX2, TBX20, TBX21, TBX3, TBX4, TBX5, TBX6, TBXT, TCF3, TCF7, TCF7L1, TCF7L2, TEAD1, TEAD3, TEAD4, TFAP2B, TFAP2C, TFAP2E, TFCP2L1, TFEC, TGIF1, TGIF2, THAP1, THRA, TLX2, TOPORS, TP53, TRIM28, UNCX, USF1, USF2, VAX1, VAX2, VENTX, VSX1, VSX2, WT1, YY1, ZBED6, ZBTB1, ZBTB12, ZBTB14, ZBTB18, ZBTB3, ZBTB33, ZBTB49, ZBTB6, ZBTB7A, ZBTB7B, ZBTB7C, ZEB1, ZEB2, ZFP42, ZFX, ZIC1, ZIC2, ZIC3, ZIC4, ZIC5, ZKSCAN1, ZKSCAN3, ZKSCAN5, ZNF143, ZNF202, ZNF217, ZNF219, ZNF232, ZNF239, ZNF263, ZNF274, ZNF281, ZNF282, ZNF32, ZNF35, ZNF350, ZNF410, ZNF423, ZNF524, ZNF589, ZNF628, ZNF652, ZNF691, ZNF713, ZNF740, ZNF75A, ZNF784, ZNF83, ZNF84, ZSCAN10, ZSCAN20, ZSCAN21, ZSCAN26, ZSCAN4, ZZZ3

Column: pcbi.1010378.s005.xlsx-S2_Table-Unnamed_2
Caption: find the ontology term annotates the predicted TF in 17 / 20 (85%) cases (**S2 Table**)  WhichTF partial scores capture cell-type-specific TF functions.We show for each WhichTF top predicted TF in 4 different cellular contexts their highest supporting partial scores (Annotated column). Nearly 90% of these terms are annotated to the TF gene itself based on closed-loop validation (Methods). Here ENC indicates ENCODE accession id and MP is a prefix for MGI mammalian phenotype ontology.(XLSX)  Click here for additional data file
Genes (5): GATA5, NFKB1, SOX2, SPIB, TF
